Source: Rummagene, which extracts columns of genes from supplementary tables. Genes are given as human symbols even where the study used another organism, and not in the table's order.

Genes (19): DKK1, DKK2, FZD3, FZD4, FZD5, FZD6, IGF2BP1, LGR4, LGR5, LRP5, LRP6, PTK7, ROR1, ROR2, RYK, VANGL2, WNT11, WNT5A, WNT5B
Column: 18_2017_Article_2685.nxml--NBCL
Caption: the affected areas that support the involvement of developmental control genes in NB (Table **2**)  Correlation between developmental genes with chromosomal aberrations in NBChr. 11pDKK3WNT3WNT9BNOG

Genes (6): DVL1, NGF, ROR1, VANGL1, WLS, WNT4
Column: 18_2017_Article_2685.nxml--Common_aberration_in_NB
Caption: the affected areas that support the involvement of developmental control genes in NB (Table **2**)  Correlation between developmental genes with chromosomal aberrations in NBChr. 11pDKK3WNT3WNT9BNOG

Paper: PMC5814469
